Paper: PMC10808239 (part 3 of 8)
Gene lists read by software from the paper's tables and supplementary files (Rummagene). Names were converted to human gene symbols, whatever the organism studied; row order is not kept.

Column: 42003_2024_5790_MOESM6_ESM.xlsx-2_Foetal_femur-gene
Genes (1736): EXOC5, ARHGAP42, SNTB2, TP53I11, DKK3, CKAP2L, NCOA7, BRD8, TUBA1C, FAM43A, VCAN, C1QTNF3, SLC38A2, RPS23, LSM5, CUTA, DDX11, SARAF, TSC22D3, TNC, RPS4X, RPS21, HJURP, NDUFS5, NDUFAF3, CA2, SLIT2, SUGP2, ITGB3BP, TNXB, EIF1AX, CENPC, FIRRM, SCUBE1, TMC6, CSF1, RPS6, PSMC3, PCDH17, ZNF467, ANGPTL2, GIMAP1, PAICS, CD2AP, MTHFS, AAMDC, RPS13, COL11A1, MELK, PKN1, GTPBP2, EFEMP2, SPAG5, SORBS1, DLC1, C1R, RBM17, TPT1, SSR2, KRT10, UBL5, ANP32E, EEF1A1, SSU72, ADCY4, SLC2A1, KCTD15, FAP, NPEPPS, DLK1, PTPRM, PIMREG, STC2, HCFC1R1, LUZP1, NINJ2, TNFRSF10B, IKBIP, H2AX, SMOX, RTN4, PRKCH, HELLS, TPR, HNRNPF, COL9A3, FGD4, RIF1, CLMP, PXMP2, EXOSC8, UTRN, DNAJC9, RBMS1, ADAM17, FMOD, BRI3, RNPS1, YES1, STX7, GPSM1, COL27A1, ELK4, ARL2, H1-4, ATP5MC2, SLC13A5, RAB31, ESCO2, FGFR3, PEG3, CEP152, PCSK6, CCDC77, CHSY1, SLC44A2, NONO, SLC2A4RG, PRR5, LRRC28, SSR3, MXD3, LAMA4, RPL10A, CEP192, ECSCR, HIVEP2, NDUFA1, NGLY1, PCDH18, SPPL2A, IER2, IL1R1, LEPROTL1, PTBP1, CAPS, GARRE1, CEP70, EIF4A3, AKR7A2, ATP5ME, RSL1D1, LTBP4, PHC3, UQCR11, SHISA5, NDUFB10, TGFBR2, WDR1, DDIT3, PSTPIP2, LRP1, DNAJA4, PRIM1, PPP1R3C, TMEM101, PITPNC1, PDLIM4, PHLDA3, HAGH, STAU2, RPL36, KAT6A, ROMO1, ATAD2, KALRN, ANTXR1, DHCR7, DDT, RTRAF, TGFB3, COL6A2, MAMSTR, PDPN, CD59, EMILIN1, HDGF, RSBN1, TMEM106C, HNRNPA1L3, ADAM15, SOX4, SLC25A11, FLOT1, SNRPB, CCNB1, RPL39L, EIF3F, NAP1L1, LSP1, PRDX1, AXL, CDK2, SAE1, FKBP1A, HOXC6, NSA2, TTYH3, GRIA2, ZWINT, PARK7, TPM2, MYBL1, CRYAB, DTYMK, PTGES3, TRAM2, VPS28, UBA2, DYRK2, CYSTM1, NOVA2, IVNS1ABP, CCDC14, PDE4DIP, CCDC18, DENND3, TMEM123, HNMT, VIT, NCAPD3, RPL35A, RPL21, SNRPD2, RAI14, PODXL, RUNX1T1, RORA, NDUFB7, NENF, RNF213, POSTN, ABCG1, SLIRP, PIEZO1, HMGN3, AURKB, PLVAP, CXXC5, CDCA3, XBP1, PDCD10, RPL24, STEAP4, PAMR1, ARHGEF12, CLIC3, YIF1A, THOC3, LIMK2, B4GALT1, MKI67, BMP2, MEOX2, NDC80, SLC6A8, ENO2, MGST1, TNFAIP1, POLE3, MIA, NME1, DDX5, RPL37A, CENPT, RSL24D1, SFPQ, CD99, TGM2, KIFC3, RPL22L1, KIF23, HYAL2, SMCHD1, HYI, SMTN, SOX17, LMF2, RPS17, MEF2D, MMP13, GNPTAB, PDIA3, NTAN1, PBK, RNASE1, MYCT1, MCM10, PIP5K1C, SNX3, IER3IP1, PECAM1, SVIL, CDH2, UFD1, CMC2, STARD3NL, TNFRSF12A, UBE2I, SNU13, LOXL4, LSM7, CBX5, SLC38A4, LYST, RPL30, S100A4, FIBP, HDAC7, GMFG, PSME2, CLEC14A, ZBTB38, SLC75A1, ELOVL1, THADA, NGEF, GRB10, ITPRIP, TRMT112, PRC1, SIRT2, UBE2C, TPD52L1, FABP5, HNRNPH3, MYO15B, GDI2, RPL6, RPL26, RPL22, SLC8A3, HIF1A, BICC1, TLN2, PAPOLA, CCNY, SLC25A5, CMTM6, HEY1, FXYD1, CCNH, RNF5, TLN1, TFDP1, BEND5, COLGALT1, H1-3, PIM3, RASGRP3, SELENOM, MXRA5, RAD23A, H2AC14, DGKZ, NOTCH3, FHIP2A, TPD52, HNRNPA1, RBMS3, HTRA1, GMNN, ZNF395, EDF1, MRPS6, FABP3, RPL36A, NACA, CRMP1, TYMS, PPM1G, MT-ND3, DEPDC1, EMP2, CSE1L, MT-CYB, BMP6, SQLE, KANK2, MT1E, AP2S1, SEMA3D, MTSS2, RRAGD, CALD1, LAMA5, FAM241A, UXT, CPLX1, TSC22D4, MRPL17, PREX2, CSPG4, ARHGAP44, UBC, SLC27A3, GDPD5, CDV3, SPON2, BASP1, TNFSF12, NUDCD2, KIF22, MORF4L2, MTSS1, MYL6B, GLS, RPL23A, SHFL, SCIN, CEP295, TMEM119, PTPRB, TOB1, IGFBP3, FBXO5, MXRA8, PXYLP1, RPL18A, NCAPG2, S100B, TM4SF1, MMP14, BCAM, FOXM1, ITGB1, MAZ, ZMYM1, PHOSPHO1, TWSG1, E2F7, COL9A2, GPM6B, PIP4K2A, AFAP1, RESF1, SLC2A3, CYCS, SH3BP2, DUSP6, MMS22L, ARID5B, RPS29, SLC25A36, MAST4, MAP1B, SERINC5, MEF2A, LCORL, SMCO4, RHOD, COMMD4, HSPD1, GNAI2, MVD, EMCN, CD320, DDR2, DEK, BHLHE40, RHEB, PLS3, TRIB2, PLOD3, RPL39, SERPINF1, CNRIP1, MATN3, TCIM, NEK2, SPSB1, GPC3, SVIP, ORC6, NAAA, WEE1, RCOR2, MPDZ, BUB1B, GUSB, RAD21, KNTC1, H1-2, PKM, PTPRE, SELENON, RFLNB, DLGAP5, VCAM1, SMS, WNT4, NECTIN2, ACYP1, PLCB1, FGFBP2, ENTPD1, TNS1, NDE1, SDCBP, CLEC11A, S100A16, NPW, SERF2, KDELR1, MAP3K3, SHB, NUP35, ARMC1, TMEM184B, SLC1A5, TCEAL2, DBF4, TCEAL7, PCOLCE2, STK17B, TRIM59, SHANK3, KANK3, DLX5, KIAA1671, TMPO, TECR, H2AZ1, TIMP4, CFLAR, LUM, MAFF, RAB11B, GNA11, CHEK1, KMT5A, NUSAP1, HHEX, ZBTB10, PHF6, SNAPC1, PSIP1, SRI, ATP6V1F, VAV3, ZDHHC12, TNFRSF25, ANKRD36C, NCAPD2, CENPQ, COL6A1, KLHDC3, DENND11, TUBB6, ATAD5, PITHD1, BOLA3, AKAP12, TMEM45A, KLF13, SGMS2, CKLF, GRAP, PSMC3IP, GNAQ, COMP, PGAM1, KCNE3, UQCRH, CTNNA1, KCNMB4, USP1, ECT2, TUBB, AP1AR, CCDC34, PGAM2, SNRPG, XYLT1, C12orf57, ADGRL4, MATN1, MIDEAS, VMP1, SRSF2, PTGES, TAGLN, IL3RA, TSPAN6, FXYD5, TSPAN14, DUSP7, CCDC88A, BZW2, RPLP1, VEGFB, PPM1F, CDCA4, HIRIP3, TAMALIN, MCTP1, CEP97, AGRN, DCK, EPYC, H2BC11, RPL14, PAFAH1B3, TPX2, H1-10, TSPAN9, HMGB2, DIO2, DGKE, DCHS1, KAT7, NOG, CXCR4, PCOLCE, ACLY, WWP2, RPSA, DACT3, RBBP7, GYG1, RCN1, NUCKS1, DTL, SDF2L1, CDK1, COPZ2, NIBAN1, S1PR1, RPL4, RPS11, NPR1, ASPM, ARHGAP26, MFGE8, RPS3A, RUVBL2, HEG1, BRCA2, COX6A1, RASSF2, RPLP0, LSM4, PRXL2A, RARRES2, OAZ1, MAGI1, LOXL3, MNS1, CDKN1A, RAD51AP1, ERP29, AKT1, JCAD, ATP2B1, HLX, IER3, EEF1AKMT2, ZNF532, EIF3E, CENPX, TGIF1, NASP, MYOF, FTH1, BARD1, SNORC, SMPD3, CCDC107, YWHAH, TGFBI, CENPF, CDCA5, PALM, SMC2, MTUS1, INPP5D, FLNB, ANKRD36, BANF1, LMO7, LMNB1, COMMD6, SRP14, HSPA6, UHRF1, GAS2L3, RPL13, CLIC4, F13A1, CD34, SH3BGRL3, PLK1, PSMB9, CD200, CREB5, SLC25A1, TMED5, RPL13A, EIF3M, VAT1, ADGRA2, FGFRL1, ADGRG1, RPS14, CMTM8, ZEB1, ANGPT2, THBS2, ARPC5L, HSPA8, SEMA3F, KIF20A, RMI1, SOX11, PCBP1, CDC25B, TUBB2B, KLF6, AP1S2, SHC2, SMOC2, RACGAP1, ITGA2, PDCD5, SOS1, ARL4C, ACAT2, MELTF, RPL19, CAV1, MCM3, RHOA, TXNDC17, ZFAND5, ARHGEF37, MGST3, TALDO1, SAP18, PLK2, COL5A3, FAT1, FURIN, DIAPH3, RPL18, CYYR1, ORMDL2, SOCS3, IFT25, NFKBIA, CDC20, WNT5A, TUBGCP3, TUBA1A, UQCC2, INF2, ENPP2, RPL41, BZW1, DLL4, HNRNPA3, RPL8, CD81, MND1, FANCI, NCAM1, COX7B, LRRFIP1, FBL, SAMD1, KLF12, HLA-DRB1, TIE1, SNRPD1, PRKD2, SET, SUN2, DRAP1, RRM2, PARPBP, LNPK, PIN1, TSPAN18, DIPK1B, SHMT2, AGPAT5, QPCT, HDAC9, ECM2, PTS, CLDN5, ARLN, NRK, LOX, TSPAN11, PANK3, EBPL, BLOC1S1, CDKN2D, PRDX6, TUBA1B, MYDGF, SH3BP5, FBLN1, ATP5MC3, ANLN, PEAK1, ARHGDIB, CHST7, C19orf53, FIS1, NDRG1, PMM1, ADAM9, IHH, MAD2L2, MIS18BP1, TMA7, CALM2, TIPE1, SPTLC2, MTFP1, PLAAT4, TCIRG1, NEURL1B, CIAO2B, SLC12A2, ILF2, RPL10, LMNB2, FLT4, PHTF2, RPS5, CIP2A, SMC4, CKAP5, NCALD, SNRPD3, RPS24, OLFML3, WDR76, CNTRL, NXPH4, TRIR, COL1A1, SGO1, KLHL5, ACVRL1, PDLIM5, EFHD1, DYNLT1, SRSF3, CDKN2C, CANX, PPIH, CDT1, ILF3, C1orf54, WDFY2, TM4SF18, TEX30, TAF10, HECA, IMPA1, SKA3, EIF3I, INSR, BBLN, KIF14, CORO1C, ERH, BCL10, CCND1, FOXC1, BPNT2, CPM, UBE2D1, VWF, UBE2T, ATP5MC1, RPS15, TMEM44, CEMIP, BCAR1, PARD6G, EEF1D, ID1, PEAR1, CAVIN3, ERG28, RIN2, RANBP2, RPS18, HACD3, EMC9, CENPO, PTTG1, CKAP2, SIVA1, LDB2, RAMP2, PENK, ATP5MK, ALPL, CEP57L1, COX17, CCDC167, FRMD4A, TMED3, PHPT1, COX20, RASAL2, HLTF, RRM1, ICAM2, RALBP1, EFNA3, NDUFB4, KCTD4, H2BC21, SOX9, HECW2, LAMTOR4, COL2A1, BRCA1, CENPW, SF3B5, MACROH2A1, TUBG1, MZT2B, RPL5, RECQL, TMEM107, FGD6, PGAP6, IL6R, RPS25, PDE2A, ATP8A1, PHGDH, OLFML2A, COL1A2, ARL6IP1, RNF126, ACTN4, CCNA2, RPL32, CDK5RAP2, ATP5MF, SACK1D, ZNF525, PRDX2, PFDN5, SCARA3, RPL38, FOXO4, ISG15, FOXO3, TMEM230, PLEKHG1, NNMT, NRM, CHD3, CTSK, FMNL3, KHDRBS1, ARRDC2, LDLRAD4, CENPN, CCDC74A, PSMG2, SPATS2L, HMGN2, LTBR, MFNG, PRDX5, COXFA4, RETREG2, CKB, RAD1, SIPA1, GCHFR, NRN1, SPOCK1, RPL3, ERRFI1, COL9A1, COX5B, PCNA, SMC3, MMRN1, SPTBN1, TROAP, HMGCR, NHERF2, PDE4D, PARD3, STK39, DOK5, CBX3, TAX1BP3, POLD3, TSPAN13, ZSWIM8, DBI, FABP4, P3H2, GTSE1, TMEM50A, PSMB3, SMG6, POGLUT3, IL17B, HIGD2A, VGLL3, EIF3D, SHCBP1, PTPRG, TTLL7, SKA2, MYO1E, RER1, BCL6B, G2E3, PPIC, C5orf34, PXN, MPHOSPH9, SH2B3, ARHGEF39, SMAD1, P4HB, TCF15, CAB39, PDE8A, MRPL51, REEP4, CEP44, BCL7C, PROS1, GADD45A, CCNB2, RAB13, JAG2, ANKRD10, ITPKB, SKIL, EZR, ARHGAP33, HAS2, NFIB, S100A1, PRSS23, NEBL, PGF, ARRDC3, EHMT1, PPP1R14B, NAT14, PTH1R, ATP2C1, RACK1, CENPL, ECI1, KIAA0586, YWHAQ, RFC3, RAPGEF3, RTN3, ASGR1, MMP16, TEK, PRKDC, SKP1, OLFML2B, EIF3K, SLC39A10, DAPK3, WDHD1, CSRP2, PDE10A, FNBP1L, OSBPL1A, JMJD1C, MON2, RFC5, EFNA1, CDKN1C, ANGPTL1, ISOC1, TOPBP1, MRC2, RAC1, CDCA2, AQP1, TNFSF11, ZFYVE21, FTL, KCNN3, FBN1, SEC11A, NET1, SRSF7, SLC7A5, NOTCH1, EBP, SKAP2, NUCB2, TCF4, NPR3, CERCAM, COL6A3, SERBP1, LSM8, EIF3H, ARPC3, NOTCH4, ABHD17A, HSPA13, LPP, NFIA, TMBIM6, ITGAV, TMEM204, RASSF1, TOP2A, MYL12B, MAD2L1, RAB18, CD93, RARA, DOCK6, ATP1B3, CNIH4, MT-CO3, PLEC, COX6B1, SGO2, PPDPF, NAV2, DCTN3, CD44, TMED10, RAB3IL1, RPL7A, KRAS, STRAP, PPP1CC, JPT1, E2F1, WNT11, LEF1, GIMAP4, CPAP, WWTR1, MAP4K4, HAT1, MCF2L, CNPY3, SYTL2, ECRG4, RPS8, NRIP1, ARHGAP11A, ASS1, SLC25A4, COL11A2, HSP90B1, HSPH1, DAZAP2, GRAMD1A, NFAT5, COXFA4L2, NBDY, CHD4, HSD17B11, MCM7, UQCRQ, RFTN1, HOMER3, TIFA, CBX1, DYNLL1, NCAPG, BHLHE41, GPX4, CYTL1, EPB41L2, RNASEH2A, UBB, NSD2, LDHB, RNF26, PLP2, LPL, BNIP3, KDR, DEPP1, AVPI1, SLC43A3, TMEM255B, DOK4, EZH1, LRMDA, C1QTNF6, RPL11, ZNF367, UBE2S, SEC61B, PPARG, FNDC1, CALCRL, HMMR, HACD4, PA2G4, DYSF, EZH2, S100A10, LSM12, KDELR2, ATRAID, CAST, EFNB2, SAC3D1, EXOSC3, SLC16A1, HPRT1, MGME1, KLF2, PEA15, PLXNB1, TOMM7, SLC20A1, COL24A1, PIK3R1, RNF19A, RPS12, HSP90AB1, TACC1, EPAS1, ADK, DCTN1, DDB2, TMEM258, SDC1, PRDX4, RNASEH2C, OGN, MEGF10, MMP11, CDC42BPB, CMIP, LRRC1, COL14A1, DNAJC13, MT-ND4, TMX1, PANX3, CSNK1A1, HOPX, SYNE2, ANKRD50, RPS16, SRSF10, KCNK5, RPS28, ANXA5, MMRN2, PRIM2, KLHL21, UGCG, SPAG4, PDGFRL, GIMAP7, HP1BP3, VBP1, PSME1, SULF1, SYPL1, NIBAN2, KIF5B, RALY, ZNF738, FUS, SLBP, KDELR3, TWIST1, ERO1A, NT5DC2, BTG3, CDH11, SHE, COL12A1, FKBP7, CDKN3, GPC1, TP53I13, VKORC1, ROBO4, RPS3, SAP30, CREM, FAU, UCMA, EXTL1, CAVIN1, SOX8, TMEM14C, PER1, PRRX1, ARPP19, ACTL6A, JOSD2, PARP2, AFAP1L1, CAVIN2, PAPSS2, DDX39A, RPS4Y1, RPL34, RPS19, ADAMTS9, CNN3, CTSZ, CNMD, LOXL2, CDC42EP3, GPT2, DPYSL2, EFNB1, RFC4, COX7A2L, PLCD1, TCF19, ESYT2, PRADC1, GASK1B, RUNX1, PHF19, RPS7, SNRK, SIGIRR, HAPLN1, RANBP1, SLC18A2, RCC2, DYNC2H1, ELK3, GCNT1, SPC24, PCLAF, AP1S3, CAPG, UQCRB, PCDH12, PINK1, EDNRA, C21orf91, SSRP1, ANKRD37, BAZ2B, XRCC6, SH2D3C, TP53I3, INSIG1, SPC25, H2AZ2, SPRY1, GSN, FLRT2, JAM3, RMI2, SLF1, RIPOR1, WSB1, SPTAN1, IRF2, CRELD2, CEBPB, RPS2, CLEC3A, EIF3L, NEDD9, ELF1, TTK, HIC1, KIF4A, POLD2, VEGFC, MCAM, TJP1, DST, CITED2, ATP5MG, CDC42, ITGB5, KIF2C, TK1, CTTNBP2NL, CA8, GNAS, TMEM256, TXN, CENPE, MCM5, HNRNPH1, RELT, KLHL24, RNF181, RBPMS, PPA1, MAFB, MTHFD2, TGFB1I1, CTDSPL2, CALM1, S100P, IL32, NDUFB5, RIOK3, TNFRSF1A, ODF2L, DDR1, POC1A, TMBIM1, CCP110, PRELP, SCD, PSRC1, MECOM, ARL15, AFDN, THY1, RPL15, NID1, GGCT, IFITM1, RPS9, KIF11, LMO2, FOXP1, CRISPLD2, VOPP1, CD24, KLF5, KIF15, BEX3, RBMX, HNRNPA2B1, ZGRF1, CDH5, HCFC1, MAP1LC3A, JUP, CENPU, NDUFA11, CD63, RBP4, SERPING1, GINS2, STK38L, IGF1R, CDH13, JUNB, KLF10, FOXP2, YWHAZ, ETHE1, C21orf58, ALYREF, CIT, RPL23, ARPC1A, PALMD, ABI1, FOXA3, NRCAM, PLAAT3, VPS13A, COPRS, CLEC3B, F2R, SMAD6, RBP7, CD109, EVA1B, DDIT4L, EMP1, NUF2, KNL1, POLR2H, LGMN, PLK4, SELENOP, MCM4, KISS1R, DOCK9, CDK4, EBF1, LGALS3, NCOA3, GSTM3, MZT1, CA12, LOXL1, CLEC2B, CD248, APLNR, EDNRB, FAM53B, PDIA6, MCM2, RCBTB2, PTRHD1, ANGPT1, MANF, LSM3, ITSN1, PPIB, CCN2, MMP9, EIF3G, PPP1R1B, TACC3, SKP2, ARHGAP18, BMP2K, NEIL3, CARD8, AHR, MAP1LC3B, ARL6IP6, FYN, MGP, DSTN, SMIM26, GPN3, CHCHD2, KIF20B, HDGFL3, MEA1, PTX3, YWHAB, MT-ATP6, HMGXB3, MFSD6, CAP1, GPAA1, LDHA, COL10A1, CA9, CALM3, UFC1, ATP5F1E, SERPINA1, COA3, RXRA, PTPN13, NDUFB8, GGA1, MME, SERPINI1, GNG12, ARSI, RPL17, ATRNL1, FOS, MAP4K2, TMEM97, RPL36AL, LIMS1, WSB2, ANAPC11, CDC25C, RHOB, BMP4, RASIP1, IPO11, AGPAT2, ANO6, CNN2, DYNC2I2, SUPT16H, PLEKHO2, CENPH, BIRC5, B3GAT3, GABRE, PLXNB2, ZFAND2A, BID, C11orf96, RPS10, CDCA7L, HMGB1, SMIM5, ADAMTS7, LYSMD2, GREM1, TBCA, GRK5, ITPRID2, WDR54, CKS2, HNRNPA0, JARID2, CKS1B, BLCAP, TPGS2, CRISPLD1, SPIN4, RPA3, C12orf75, SNX25, NPM1, EMP3, VDAC1, FOLH1, JAM2, VPS8, SSR4, ARHGEF3, CDCA8, SIPA1L2, RFC2, COL21A1, MAN1A1, NYAP1, MED13, FRMD6, DOCK4, GGT5, ITM2A, COL5A1, LRRC32, BUB3, CPNE5, RPS27, FZD4, COX7A1, EGFL7, SOX18, SLC5A3, USP31, ENO1, SOX7, AEBP1, NDUFAB1, PHC2, ALKBH7, SF3B6, RGS2, DIPK2B, PPP1R35, RPL9, RABGAP1, ECE1, DDOST, RABGGTB, C1QL1, CYP1B1, PPP1R18, SPRED1, PML, MXRA7, UQCR10, RAPH1, KIFC1, STAB1, TMEM18, C1orf198, VLDLR, MZT2A, EXOC2, SLC38A3, PARP14, ZSWIM6, SOCS2, NUPR1, DNMT1, CADM2, ADGRF5, IAH1, TMOD3, FLT1, HYOU1, CLTB, ZEB2, CENPM, RRAS2, GGH, RAPGEF5, PPFIBP1, ADGRL2, BUB1, ITM2C, ARHGEF28, TET1, DUT, KNSTRN, TBX1, LRCH1, RPS15A, JPH1, TPI1, SNX18, SMOC1, TFRC, HIGD1A, ESAM, DCN, SCRG1, SLC25A37, EEF1B2, PPP2CB, CNKSR3, LIG1, CENPK, SUB1, CMTM5, ZYX, FABP7, CNTNAP3B, MXI1, CSNK1E, FAM91A1, RBM8A, RPS27A, CHCHD10, SPARCL1, IQGAP3, MSMO1, DHFR, APOE, RBBP4, NBL1, SLC3A2

Column: 42003_2024_5790_MOESM6_ESM.xlsx-3_Chon2_vs_Chon1-Unnamed_0; 42003_2024_5790_MOESM6_ESM.xlsx-3_Chon2_vs_Chon1-gene
Genes (703): CNMD, ASS1, SLAMF9, B4GALT1, RPS15, CHI3L1, CSPG4, COL10A1, UBXN1, GPC6, ATF4, NR1H2, MRC2, COL11A2, RND3, CNN3, TUBB2A, ARF1, PPP1R3C, POLR2I, CKS2, DRAP1, NPM1, MAD1L1, SMIM7, NIFK, XRCC5, CHAD, RPS11, PENK, SP100, HSP90B1, SLC35B2, RPL27, VIM, CDKN2B, TUBB2B, MT-CO2, CCT7, AATF, PSMA7, TNFRSF11B, COL6A2, FAM43A, SERTAD4, COPS3, RARG, LRRFIP1, F13A1, DUSP2, HSPB1, PCOLCE, TMEM98, HAPLN3, SLC40A1, HSPA1B, MGP, ANXA5, IBSP, CCT4, PSME2, KLF6, STAT3, GABARAPL2, PSMC4, PPDPF, DSTN, GADD45B, SERPINI1, CLTA, HES1, DDIT4, H2AZ1, CITED4, AHNAK2, CD164, LGALS3, FXYD6, PRELID1, MYL12A, CST3, RPS4X, NSFL1C, TSC22D1, ATP5F1B, INSR, TCEA1, NME4, ENO2, TSPAN3, EGR2, CRIP2, RETREG2, COMP, BOC, S100A2, COL9A1, ANKH, FKBP10, COX6A1, FGFBP2, VKORC1, PLIN2, PSMD8, FOSB, SRA1, FKBP2, RPS13, SPARC, SEC11C, ATF5, ZBTB20, SMDT1, DLX5, CLEC3A, NDUFA6, TMEM11, CRISPLD2, WBP2, RBM3, RBP4, PIN1, NAA38, FBXO2, STC2, EMC4, PSMC1, CTSK, MT1E, UBB, TSPAN6, CYTL1, CANX, GRPEL1, GMDS, NOSIP, PKIG, RPL17, GTF2E2, FGFR1, PUF60, TMEM45A, BAG1, EMP2, UGP2, EIF5, SNAI1, SNRPD2, FSTL1, KRT8, C1orf21, SERPINH1, ECRG4, NDUFS8, ARPC4, LENG1, PHF1, KIAA0040, ERGIC3, RPS20, COMT, NUDC, CKB, PLOD2, IL17B, BAMBI, MATN4, C12orf75, DNAJB2, C1R, EIF1, RHEB, NMB, TIMM50, ITM2C, SPCS2, CHMP5, LOXL3, MIEN1, PSMB7, TRMT112, MT-ND3, TMEM147, RGS2, LITAF, MICOS13, DNAJB4, STMP1, NDUFA8, COL12A1, SLC2A1, ZNF593, CCNI, DTD1, PRDX5, TRPS1, TMEM59, PDGFRL, RNF187, SLC3A2, EXOSC5, DOK1, EIF4EBP1, PDE4DIP, RPS16, PFDN2, SNRPB, SMOC2, STK26, SLC44A2, ARG2, GET3, COX7C, PCSK1N, GPX4, ENHO, CALR, WARS1, FRZB, SOX9, FMOD, BHLHE41, SPON2, S100A13, AUTS2, LSM4, LARP6, MT-ND4L, UPP1, MT-CO3, ALKBH7, KLF10, SQSTM1, TM2D1, DARS1, LUM, GLRX2, STOM, RNH1, COPS6, GHITM, MT-ND5, CISH, FAU, GLT8D2, COPZ2, ZFP36, S100A1, ALKBH5, AOPEP, RBM42, PA2G4, EFEMP2, WWTR1, EMILIN1, RGS16, FIBP, ISOC2, CDO1, SURF1, RPL27A, SSPN, ERO1A, SELENOK, GSN, PDIA3, DHPS, RPS27, BZW1, STOML2, SDC2, RIN2, TGIF1, NPDC1, SLC16A3, KDELR3, CTSF, CXCL14, CCN1, MAP2K2, MT-ND4, FN1, NFATC1, S100B, SRGN, NFE2L2, RPL36, ATF3, GDF15, TMBIM6, NDUFS7, TCEAL2, SOCS2, HILPDA, CREB3L2, CILP2, RPL35, TUBA1A, UBC, ISG15, SMIM26, CEBPG, SELENOS, EIF3F, COL2A1, SSBP4, DDX18, RCAN1, CCT8, CFH, SCIN, FST, HOXB2, EIF3H, GBE1, ADM, TPI1, BLVRB, RPL38, SYT8, GAS6, H2AJ, SCRG1, SOCS3, POLR1D, S100A11, HSPA13, ITM2B, UXS1, IRF1, TPMT, KDELR2, S100P, CHI3L2, MYC, NDRG2, CYBRD1, ITM2A, PSMC3, LOX, EGR1, PAM, CHCHD10, RGS3, RCN3, MYLK, KAT5, GDF10, TRMT6, PNO1, AEBP1, PSMD7, FUNDC2, FAM174C, WWP2, MRPS18C, TMEM205, H3-3A, SELENOW, CCDC107, PTGES3, NARS1, APLP2, COX17, KLF4, CALD1, SDF4, PODNL1, TSPO, RUNX1, MED10, ATP5PD, LIFR, RPL13A, TCF4, CPAMD8, LDLRAD4, LOXL2, C1orf35, HRCT1, DDR2, MBNL1, KXD1, JUNB, MT-ND2, ZFP36L2, TRAPPC2L, COL9A2, COX7A2L, FIBIN, CHRDL2, COL9A3, FTH1, RPL28, H1-2, IMP4, HIF1A, BNIP3L, CCN2, CCNL1, DNAJB9, MMP13, OSMR, TIMM9, BNIP3, PIP4P1, TKT, SHMT2, NTRK2, C11orf96, PGK1, MT-ATP6, GOLIM4, TOMM40, TAF1D, UBA52, PRKCZ, QSOX1, ID1, TMSB10, SPOCK3, GPRC5C, MIA, SF3B2, NTMT1, MEF2C, SERF2, CLIC1, HAPLN1, PAPSS1, UBE2E3, BEX3, ADRM1, XBP1, RPLP2, BBLN, ANGPTL2, CRIM1, THY1, PLP2, SNAI2, CLEC11A, RAMP1, REXO4, PDRG1, RGCC, BHLHE40, ACAN, NAPA, CRYAB, EDF1, CRISPLD1, NDRG1, MRPL52, GPSM2, CACYBP, CENPX, EIF3K, UBE2S, LONP1, HSP90AA1, SURF2, HMGN3, TMX2, GALNT18, PID1, IFITM3, CHST3, HSPA5, BEX2, APOD, BGN, LRP1, UFD1, EFEMP1, PDPN, PLXDC2, C5orf15, COPE, DCN, NFATC2, ATP6V1E1, NDUFA12, CYCS, CHADL, KRT18, RPL14, NNMT, C12orf57, HM13, BRMS1, LSP1, MXRA8, RPL30, ID3, SLC29A1, ARPC5L, P3H2, RHOB, SYF2, MT-ND1, EEF1A1, RASD1, ARL6IP4, UQCRFS1, FHL1, PSME1, RPL18, TIMM10, ORMDL2, COX5B, ZPR1, SH3BGRL, RAD23A, MRPL54, NDUFB9, RPL36A, SPSB1, PGF, MATN3, PHB2, UBE2V2, TPM4, WTAP, ADSS2, EMG1, OMD, NUPR1, NET1, RPL19, TMSB4X, SDF2L1, UQCC2, RSL1D1, INSIG2, CSNK2A1, CTHRC1, CD55, DDX39A, RHOBTB3, CDK2AP2, ANP32B, GADD45GIP1, S100A6, RNF181, PTRHD1, CCDC85B, DBI, COL6A1, RBCK1, CYBA, HSPB6, FAM3C, TIMP2, AAK1, GADD45A, CCDC80, CYB5R3, NOL7, EIF4A3, DDIT3, SMIM29, MEA1, CFAP36, POMP, PSMD11, CCDC124, NDUFS5, SGTA, TRIM47, SOD3, PSMA3, PTGS2, TUBA1C, SERPING1, WDR45B, CLU, RPL10A, TUBB4B, NAP1L1, TSPAN13, PRELP, PDCD6, LEPROT, SEMA3B, A2M, PRPH, PHB1, RAN, ID4, RPL5, PPIC, MAP1LC3B, KLF5, ITIH5, PAPSS2, MRPL49, EIF1B, HABP4, PYCARD, NOP53, C1QL1, MT-CO1, EIF2S1, HSPA1A, NRN1, CDKN1A, ENPP1, LCN2, TENT5A, PLAC9, MRPL51, SPINT2, RPS12, COL11A1, TSSC4, PSMD4, FABP5, PTN, GTF2F1, GPX3, MT1X, EFHD1, CD24, HTRA1, MT-CYB, MMP3, COL27A1, ANXA1, TXN, HLA-B, SLX9, HMGN2, NFIA, SAE1, EDIL3, SERPINA1, TPM2, MDFI, ADIRF, TNFRSF12A, EIF3G, CHMP2A, TRIB3, NANS, RPS26, NLRP1, EPYC, DUSP1, CCDC88A, SKIL, PPP1CB, SLC14A1, CDKN2A, PLD3, RPS19BP1, COLGALT2, PSMC5, MRPL34, COX6B1, HSPA9, SNF8, CD99, PPP1R11, AARS1, IGFBP7, P4HA1, TOMM20, SCUBE3, GPX8, CD59, HPCAL1, MANF, ACTR3, RRBP1, RPL29, CPE, CMPK1, NDUFAF2, IER2, PLA2G2A, RPL8, RPS5, XYLT1, SOD2, SLC25A6, ADK, WDR1, LMO4, C1S, HSPG2, HMGA1, CTNNB1, CHMP4A, THBS1, VEGFA, ANGPTL4, MFAP4, BTG2, PTMA, CD9, RPS10, PCOLCE2

Column: 42003_2024_5790_MOESM6_ESM.xlsx-4_L81-2_vs_L81-1-gene
Genes (582): RPL23A, TMEM208, BMP2, MAD1L1, ADRM1, PLAC9, PRDX5, EIF4H, ISG15, ST13, HPCAL1, S100A1, UBE2D2, TCP1, CHD9, PLPP1, CHMP4A, TOMM20, CTSF, CSNK1A1, RPL37A, BNIP3L, ANKH, GLRX, LTAP1, COL14A1, HSPD1, COL3A1, IGFBP7, PDE4DIP, MATN4, BUD31, ITGAV, COL8A1, FKBP10, ATG101, BAG1, ATP5MC2, CCT4, RPL27A, LPO, CHLSN, CIRBP, SPTAN1, FAU, TAF1D, COL2A1, PCBP1, GRN, CCNI, CHI3L2, RABAC1, RPS29, PIGT, CD81, PLXNB2, MT-ND4L, STK26, PDPN, BTG1, CRLF1, PRDX4, MKNK2, EXTL1, RPS25, C1R, EDIL3, PLAGL1, COL9A1, MYC, SOX4, TRIB3, TSPAN4, GOT1, HSPA5, ENHO, NSFL1C, THY1, TMEM176B, VILL, SNU13, OSTC, C1QTNF3, FADS3, YBX3, ODC1, COLEC12, MATN3, MAGED2, RRBP1, APP, LTBP1, ENPP1, GOLM2, NTRK2, CA12, RPL36A, BGN, ZFP36, JMJD6, SERF2, RPS19, LRP1, CRISPLD2, CHID1, CNMD, TCF4, ADAMTS6, RCN3, RPS21, NXT1, THBS4, CD63, EMP3, SURF2, PLD3, SPINT2, COX7A2L, EIF4EBP1, CD99, ARMC10, RPS4Y1, SCRG1, GPX8, POLR2L, ISG20, COPZ2, ASPN, MRPS6, P3H2, LRIF1, C1QL1, VDAC2, NPDC1, SMOC2, TUBA1C, FABP4, ABI3BP, DKK1, THBS2, RPL14, TCEA1, NME4, DNAJB9, IGFBP3, PROS1, CEBPG, LBH, FAP, CD9, MARCKS, XBP1, SLC26A2, SRPX2, PDGFRL, CACYBP, CCN2, GPC6, CCDC85B, BARX1, GRP, DARS1, MT-ND3, TENT5A, CHST12, TSN, PCOLCE, F13A1, PGK1, GPAA1, ARLN, RAMP1, TNFRSF12A, PSMA7, VEGFA, GOLM1, CAMLG, FTL, TMEM176A, SNORC, BNIP3, TSC22D3, ZFP36L2, ATF4, OMD, GYPC, ARPC1A, CST3, RPL30, LAMB2, MRC2, CLEC3A, SPAG4, RPS16, IGFBP5, LARP6, TYMP, PRSS23, CLIC3, RCAN1, WFDC1, CLEC11A, CRISPLD1, SLC1A5, P3H3, RPN2, CFAP36, LOXL2, TCEAL9, LRPAP1, SCIN, MIF, NPC2, S100A10, C1orf122, CSPG4, COL16A1, MT-ND4, TP53RK, ITGA10, ANKRD36B, DPP7, ERLEC1, EMILIN1, RPL10, GLDN, IGFBP6, IL17B, FGFR1, GABARAPL2, HAPLN1, PNRC1, CDO1, LRRFIP1, ITM2A, TAGLN, VASN, SMIM26, KRT8, CHADL, SDF4, ANKRD36C, PPIC, SOD1, TSPAN2, ATF5, HSPE1, RPL21, KRT18, ATP5F1E, RIN2, RBP4, SESN2, PIM3, COX7C, ELN, AK6, MATN1, TPD52L1, RPS19BP1, UBE2B, VDAC1, MT-ND1, FLOT1, MXD4, FBN1, PSMD7, NARS1, RP9, DCN, DNER, CA9, PMAIP1, TNNT1, CXCL14, SYF2, ERGIC3, CHAD, RPS13, UBE2D3, GAS6, PLEC, ANOS1, BRI3, SRPX, CKB, RPS27, OST4, EMP2, RUNX1, ANP32B, NLRP1, INHA, SMOX, ELOC, TSC22D1, PENK, MXRA5, MT-CO2, SETBP1, DYNLT3, RPP25, UBXN1, SEPHS2, CRELD2, CCND1, SULF1, ORMDL1, ITGBL1, THBS3, RPL9, FIBIN, TFF3, ENO1, RPSA, GDF15, PIK3R1, C5orf15, LONP1, FBLN1, ARPC5L, KCNMA1, PLXDC2, MYLK, GALNT1, COL11A1, FSTL1, GADD45A, FGFBP2, RSL24D1, LTBP2, CYCS, TMED3, HLA-DQB1, RND3, BEX2, CLNS1A, H2AZ1, PAM, CKAP4, GPC1, CCT7, DPT, CCDC80, HSPG2, BZW1, RAD23A, MT-CO3, SLC44A2, EFEMP2, EPYC, PPIB, PHTF2, DTD1, TMSB10, UBC, NUPR1, ZFAND2A, TUBB2A, RPL28, BAMBI, FMOD, CRIM1, VAMP5, SPATS2L, PRELP, SLC3A2, NOL3, EGR1, PLA2G2A, NPM1, SDC1, SLC14A1, SELENOW, PLP2, CSNK2A2, LCN2, COL27A1, CCT6A, EEF1B2, CEBPB, VWA1, MT-ND2, CFH, RBCK1, ITIH5, PSAT1, MMP2, COL12A1, MCRIP2, NOP53, TMEM70, FKBP9, SEMA3C, ENO2, MT-CYB, VKORC1, MTHFD2, POLR2I, TPM4, PAPSS2, P4HA1, RHEB, HSPA9, ANGPTL2, VCAN, PHGDH, EIF2S3, TRPS1, GHITM, HSP90AB1, PTGES3, PLOD2, SDR16C5, MMP23B, CHRDL2, TNNI2, EIF1, GCHFR, TMEM59, DST, SDC4, EIF1B, STK17A, CHAC1, BTF3L4, RPL19, MXD1, SPARC, MGP, CYTL1, PHB2, TUBB2B, TKT, HMGCS1, GREM1, TSLP, ABHD14A, LSM4, NFATC2, CCN6, PHLDA3, UPP1, CTHRC1, INSIG1, PODNL1, AUTS2, PIEZO1, METRN, FST, GALNT15, UBE2E3, NDRG1, TPT1, KDELR3, SLC25A6, NOL7, COMP, HSP90AA1, ECRG4, PDAP1, DDIT4, EIF4A2, TIMP1, EIF5, TNNT3, RPL18, EGLN3, C19orf53, TXNIP, ZNF385B, MIA, PTTG1IP, ACTR3, TIMP2, S100B, SULF2, S100P, COXFA4L2, CD74, CDK6, SAP30, UBE2M, NT5C3A, ATF3, FCGRT, SLC38A2, TOMM40, SQSTM1, ITM2C, EFEMP1, IFRD1, PNO1, RPS10, MT2A, COL8A2, MFGE8, MDFI, LIX1, NME3, TUBA1A, AEBP1, PTN, NRK, HERPUD1, CTSZ, NUDC, RPL17, GALNT10, PCSK1N, CTSK, RRAD, LIMCH1, ANKRD11, SLC40A1, MRPL18, RNF187, RPL36, ITM2B, FNDC1, MT-CO1, ISLR, GLT8D2, RSL1D1, HSPB7, LTC4S, SERTAD1, SH3BGR, CPAMD8, TNC, FAM174C, CHMP2A, RPL38, FRZB, THBS1, S100A6, TSR3, SSBP1, CTNNB1, COL11A2, PCSK2, CLU, SMDT1, MIMS2, PPP1R15A, H3-3A, HILPDA, DDIT3, CES2, FOXA3, CILP2, COL9A2, MXRA8, MT-ND5, PTRHD1, SERPINE1, NUCLEOLIN, GOLIM4, MED10, CIAO2B, NUCB1, STEAP3, KISS1R, LITAF, CAPN6, NIBAN2, TSPO, CREB3L2, UGP2, KCMF1, XYLT1, SNCG, MYBL1, MEST, RPS5, COL9A3, MT-ATP6, ACAN, IL1R1, S100A13, RARRES2, CPXM2
